Gene lists read by software from the paper's tables and supplementary files (Rummagene). Names were converted to human gene symbols, whatever the organism studied; row order is not kept.

Genes (25): CAT, CEP104, CORO1A, EFHD2, GBP1, GIMAP4, GLG1, GPX3, HLA-DRA, LAP3, LCP1, NAGK, NHERF1, PSMB8, PSMB9, PSMD5, PSME2, PYCARD, SAMHD1, SERPINB3, STAT1, TAPBP, TINAG, TYMP, WARS1
Column: biomedicines-10-00569.nxml--caABMR_vs_SG
Caption: the glomeruli i.e., cg + mm. The top 10 ranked proteins are shown in **Table 5**  Top-10 proteins positively correlated between their abundances by mass spectrometry and the Banff morphological scores cg + mm of chronic glomerular injuriesProteinCFHCOL15A1POSTNVWA1APOA2C4BPAPROS1HTRA1IGHA1SERPINC1

Genes (24): ACO2, ACY1, AIF1L, ANXA1, BHMT, CA2, CMBL, COL15A1, CRYL1, EFHD2, EIF3B, GPX3, KCTD12, MCAM, MNDA, NT5E, SFXN3, SNX1, SYNCRIP, TUFM, TYMP, VCAN, VWA1, WARS1
Column: biomedicines-10-00569.nxml--Unnamed_5

Genes (9): APOA2, C4BPA, CFH, COL15A1, HTRA1, POSTN, PROS1, SERPINC1, VWA1
Column: biomedicines-10-00569.nxml--Unnamed_1

Paper: PMC8945687
